Paper: PMC11699042 (part 3 of 3)
Source: Rummagene, which extracts columns of genes from supplementary tables. Genes are given as human symbols even where the study used another organism, and not in the table's order.

Column: 41467_2024_55340_MOESM5_ESM.xlsx-overlap-promoter
Genes (49): PNMT, MARCHF11, FOXI2, PCDH8, GRIN2A, MARVELD3, SORCS3, FOXG1, MEIOC, MKX, CFAP276, ZSCAN1, NKX6-2, ZNF793, GHSR, GATA5, SULT4A1, KIAA1755, NPBWR1, RNF180, GDF7, FBN2, PHYHIPL, DIO3, EFEMP1, ASCL1, IRX4, ISM1, DNAH11, MTNR1A, SIM2, HS3ST2, ELAVL2, SNAP91, SHISA9, FAM110C, TYMP, SLC30A10, KCNK12, BMP4, TSSK3, SLIT3, KCNA1, CLDN3, ALDH1A2, WT1, FAM47E, CA10, TMEM196

Column: 41467_2024_55340_MOESM6_ESM.xlsx-A-673-gene
Genes (138): NPR3, SEL1L, NOS1, DNAJB1, CCDC102B, TNFAIP6, S100A6, OCIAD2, RGS2, MT1G, COL1A2, NPTXR, DNAL4, PGLYRP2, OSBPL6, MIB1, COL25A1, SLC39A4, H1-3, H1-1, POU4F1, EMP1, NEFM, ARMCX3, AKNA, AK7, DLX5, DNAJB4, NUCB2, DKK2, KIF1A, NRCAM, MMP1, HSPA1B, CRACD, NPY, S100A10, RAMP1, SERTM1, LMO2, HTATIP2, FBXW11, DDIT3, NPY1R, SMARCA2, CES1, CHD7, SOX6, MT1E, HSPA5, HLA-C, PTPMT1, TNFRSF10D, CRABP1, TET1, SPC24, H2AC14, MCM2, CREBRF, ADGRG2, TNNT1, SH3GL3, G0S2, BDP1, H3C2, PCDH10, ALCAM, MAPT, KCNE3, TNNI3, CLMP, PPP1R15A, CDCA7L, RAB3B, CD59, CECR2, FIGNL1, FERMT3, HSPA1A, CALCB, SMPD1, H2AX, BGN, SLC43A3, AMER2, ATP1B1, SENP7, NPW, TSPYL2, RSRC2, ACTA2, QPRT, FCGRT, DLG2, CCNG1, PSMB8, DCDC2, NMI, PARP14, SDK1, DUSP23, PPARGC1B, DENND2C, GPR174, NEFL, VEGFA, CENPM, PTPRN2, PDGFA, IER5L, PRELID2, RGS16, LIN28B, RAX, ANKRD1, PKIB, RBP1, OLFM1, UIMC1, GDF15, PRTFDC1, NAPRT, GSTM4, UTS2, BEX1, LIN7C, COL18A1, MSX1, TAF1D, TSPAN8, TRIB3, IQGAP2, SLC25A36, H2AC12, RHOBTB3, H3C3, MCM5, PEG3

Column: 41467_2024_55340_MOESM6_ESM.xlsx-MHH-ES-1-gene
Genes (25): SRRM4, PEG3, TNFRSF12A, CALCRL, TRIB3, ALDH1A1, IFI6, AKAP7, PCDH17, TXNRD2, BST2, F2R, COL21A1, ANXA1, ADI1, MT1E, LY96, RBP1, RPS21, PTGER3, SAT1, MT1F, STAT1, SERPINF1, BNIP3

Column: 41467_2024_55340_MOESM6_ESM.xlsx-SK-ES-1-gene
Genes (257): RCAN3, GNG4, ATAD2, KPNA5, STARD13, MCM4, HSPA5, NCAPG2, HNRNPD, DLC1, H2AC13, TNFSF13B, TXNIP, TOX2, TMEM50B, KIF11, DAB1, TMEM54, SPC25, H1-5, TP53I11, TOPBP1, POLA1, ANP32E, CENPF, IFI16, PTN, TFAP2A, ENDOG, CRABP2, IGF1, HMGN2, NEURL1, NUF2, CENPW, GPC6, PGM2L1, CCK, DGCR6L, RRM2, NCAPD3, LIMA1, MLC1, CHD7, ABI1, CENPB, CD79A, PSTPIP1, CSAG1, PRKDC, ID1, SLC25A13, ARPP21, IGFBP6, FEN1, TES, GINS2, NCAPG, EXT1, SLC6A15, SELENOP, CLGN, KATNAL2, PXMP2, AGTRAP, SPAG16, NRG1, CCM2, CCND3, CRLF1, NPW, NIPSNAP1, H2AC25, H4C5, HOXC9, CCN1, MAGOHB, DDX46, MYBL2, DNAJB1, LAMA5, TYMS, FABP6, CADPS2, SCARA3, PIERCE1, NVL, UNC5B, MYC, JCAD, MCM5, MCM2, GSTM3, BST2, GMNN, HYI, CDKN3, UTRN, HNRNPM, SMC2, FGFR1OP2, APOE, NSD1, LCP1, CLSPN, HOXC11, PAX7, MCM10, PPFIA2, JARID2, OXCT1, MEF2C, WDR76, OLFML3, PKIG, ASS1, REEP3, ATF5, AIF1, TPD52, CDCA3, SLIT2, MARCHF7, C21orf58, GLS, POP1, MT-ND4L, GAL, NPY, PYCARD, CASTOR2, EIF3L, CHEK1, MAP2, COX10, MTMR6, LRATD2, CLU, RMI1, H3C2, VPS13C, EXO1, SERPINF1, AGPAT2, DHCR24, TAF1D, RBP1, XRCC2, PRRX1, BDP1, DNAJC3, ACAT2, SMIM20, SPX, TMIGD2, ID4, CREBRF, FEZF1, EZH2, FNDC1, MCM6, FANCI, LIPI, DNAJC9, CENPU, MBD3L3, CASP8AP2, PLPBP, RNASEH2B, PRXL2A, HDAC9, OSBPL2, FOS, C1QL1, PCNA, DYNC2I2, TATDN1, TMPO, TMEM119, PET117, ASPM, FIGNL1, H2AX, TDRD1, PRRX2, IFITM2, BRCA2, SLC25A4, RAD51AP1, FOXJ3, RFC2, BEX2, NRDC, TNC, DENND2C, TMSB15A, CDCA7, YAF2, CYTL1, INTS13, TPTE2, KCNE3, HSPA1B, CDCA7L, OTX2, ABCA5, CDC42SE2, ENPP1, MCM7, RAD54L, CASC3, DIAPH3, CHML, AFF1, APELA, NASP, ESCO2, IQGAP2, FOXP2, MXRA8, PRAC1, SRP9, SKA3, PDE1A, CCNL1, MAP7D2, MNMIP1, CLEC2B, LAYN, H2BC9, GID4, CDCA8, LIN28B, SYT6, EIF4A2, ORC6, FAM120A, CCDC57, TACC3, FZD1, DDIT3, TK1, BTBD17, HNRNPA3, MAGEA12, GTSE1, CENPM, HELLS, BACH1, MYOM2, OLFM1, TUBA1B, JUN, PARP1, CRACR2B, DPYSL5, POU4F1

Column: 41467_2024_55340_MOESM6_ESM.xlsx-SK-N-MC-gene
Genes (75): EPHB3, PHGDH, HSP90AA1, LCP1, TRIB3, RDH10, SHTN1, PENK, TFRC, HAP1, IDI1, CLGN, PHF20L1, SLFN5, DNAJC12, MGMT, TRAK2, COMT, PBDC1, POP1, APOE, GAS1, ID4, IGF1, TIMM21, CLSPN, XG, PALM3, HOXD13, HMGA2, FGFR1, DENND2C, CYB5A, PNPT1, TFPI, BHLHE22, ARID5B, DHCR24, WARS1, BCL11B, SARS1, SEPTIN6, H4C3, GINS4, TUBB6, LYPD1, ADRB3, KRT12, NHLRC2, NR2F1, MSRB2, SQLE, CLDN1, KRT17, VPS4B, ACTN1, ATF5, BRI3BP, MAFB, MTDH, RUNX3, ASS1, CCNE2, PCBD1, PAX7, EIF5, FXYD5, ALDH2, DCUN1D4, TFAP2B, NSG1, QPRT, AMER2, USP14, RRS1

Column: 41467_2024_55340_MOESM6_ESM.xlsx-TC-71-gene
Genes (11): MFAP4, HDDC3, PHF19, POMC, SLC1A4, TPGS1, WARS1, RPS4Y1, H1-3, NAA38, ATF5

Column: 41467_2024_55340_MOESM9_ESM.xlsx-Fig_1b-Unnamed_6
Genes (36): PDCD1LG2, ZFHX3, ERCC5, RNF43, TET2, NCOR2, ALK, EED, PIK3CG, CHEK1, NOTCH3, FLT3, RECQL4, KMT2D, KDM6A, TCF3, EPHA3, ERCC2, ROS1, ASXL1, NT5C2, DROSHA, DNMT1, BCORL1, HLA-A, DIS3, TSHR, MSH6, AURKA, ETV1, BCR, BARD1, IKBKE, PREX2, BRAF, KLF4

Column: 41467_2024_55340_MOESM9_ESM.xlsx-Fig_1b-Unnamed_15
Genes (37): BCORL1, PREX2, RNF43, TCF3, ZFHX3, ERCC5, ERCC2, ASXL1, PIK3CG, KDM6A, DROSHA, FLT3, CHEK1, BRAF, KLF4, TET2, ETV1, BARD1, NT5C2, MSH6, KMT2D, CASP8, AURKA, EPHA3, TSHR, DIS3, ROS1, EED, HLA-A, RECQL4, PDCD1LG2, DNMT1, NOTCH3, BCR, ALK, IKBKE, NCOR2

Column: 41467_2024_55340_MOESM9_ESM.xlsx-Fig_1b-Unnamed_24
Genes (42): TSC2, ERCC5, PIK3CG, PIK3CA, PMS2, MSH2, SDHA, BCL10, MEN1, MAP3K13, ERBB2, ETV1, EPHA7, HNF1A, TET2, HLA-A, DOT1L, BCORL1, RNF43, NOTCH3, BCR, ERBB4, NSD1, FLT4, FAT1, FOXA1, HGF, MET, PPP2R1A, MSH6, TMPRSS2, KDM5A, ZFHX3, P2RY8, BRCA2, NCOR2, EPHA5, SETBP1, POLD1, TET1, PIK3R1, NBN

Column: 41467_2024_55340_MOESM9_ESM.xlsx-Fig_1b-Unnamed_33
Genes (42): MET, PIK3CA, BCL10, FLT4, PREX2, NCOR2, MAP3K13, ERBB4, MSH6, SDHA, PIK3R1, HNF1A, POLD1, PIK3CG, ERCC5, EPHA5, NBN, EPHA7, KDM5A, TMPRSS2, ZFHX3, DOT1L, HLA-A, NSD1, TET2, PPP2R1A, SETBP1, TSC2, ETV1, P2RY8, BCR, FOXA1, BRCA2, MEN1, PMS2, ERBB2, HGF, BCORL1, RNF43, TET1, NOTCH3, MSH2

Column: 41467_2024_55340_MOESM9_ESM.xlsx-Fig_1b-Unnamed_42
Genes (43): MAF, POLE, KDR, ERBB2, SETD2, CDK12, PMS2, POT1, HLA-A, BCOR, NOTCH1, POLD1, FLT3, CSF1R, ATM, ZFHX3, TRAF7, PALB2, NSD1, ERCC5, MST1R, CIC, BRIP1, IKBKE, BRCA1, TNFAIP3, PDGFRB, TET1, ETV1, EPHA5, PARP1, NF1, RECQL4, FAT1, SH2B3, CIITA, RNF43, EGFR, NCOR2, IRF4, NOTCH3, ATR, TEK

Column: 41467_2024_55340_MOESM9_ESM.xlsx-Fig_1b-Unnamed_51
Genes (43): TNFAIP3, POLD1, ERBB2, NOTCH3, NSD1, IRF4, CSF1R, FLT3, TRAF7, ATR, PMS2, ZFHX3, CIC, HLA-A, NCOR2, ETV1, TET1, BRIP1, FAT1, POT1, SETD2, RNF43, POLE, ATM, PALB2, EGFR, BCOR, SH2B3, TEK, KDR, PARP1, NOTCH1, CIITA, IKBKE, RECQL4, BRCA1, MST1R, CDK12, EPHA5, ERCC5, SDHA, PDGFRB, NF1

Column: 41467_2024_55340_MOESM9_ESM.xlsx-Supp_Fig_1d-gene
Genes (442): INHBB, S100A3, JUN, SYNE4, PGR, MXRA5, CCL2, COL18A1, LIMA1, MACC1, CTSD, PRR15, PRRX2, ID1, ACTG2, TMEM64, SLC39A6, FOXQ1, FGFBP1, IGFBP2, MAGED1, GNG11, TAGLN, MDK, COL3A1, CLEC11A, DAB2, CD70, DDIT3, MND1, SC5D, APPBP2, ECEL1, STAP2, PSG9, LYPD6B, EGR1, BAMBI, SRGN, STARD10, MUCL1, GSC, NPEPL1, ASCL1, S100A14, ISOC1, HOXD8, EBF1, HLA-DRB5, FSCN1, LHFPL5, GRHL2, TFF1, FGFR2, NQO1, ADM, PRSS8, NKD2, DNM1, CYP1B1, YBX2, LUM, KTN1, TMPRSS3, SYNGR1, CAPN5, KLK11, SOX2, SLC27A6, TYRP1, IGSF1, EEF1A2, GSTA1, LDHB, MT1E, PMCH, TMEM59L, DIO2, FZD6, MGP, TENM3, VWA1, HPD, CCDC3, ZNRF1, ONECUT3, DSCAM, EPCAM, GRK5, ACTA2, KLRG2, CD59, MSMB, CPM, INHBA, TRIM37, CACNG4, SOAT1, SYT1, ITGA11, ZFP36, EEIG2, FOXA1, BST2, SMIM14, COL8A1, PRLR, LOXL1, MBOAT1, ADAMTS1, CAMK2N1, NFIX, CPEB4, SULF1, B4GALT1, CLDN7, AMIGO2, TUBA4A, SEMA4C, DSEL, RIPPLY3, SNCA, AKR1C1, TMEM150C, PHGDH, P2RX4, RSPO3, ZNF610, MLPH, OLFM1, TMC4, TUSC3, TMEM51, SLC6A14, TP53I11, EGFL7, PKIB, ADCY1, AKR1C2, HES1, TSPO, MYEF2, RLN2, CDH1, BMP5, HDAC4, TRAPPC6A, ZFP36L2, RAMP3, GREM2, CGA, TRIB3, MAPT, ADHFE1, GAA, ESR1, FAM178B, RNF32, ARHGAP22, CCZ1B, DHRS2, FXYD5, SLC16A3, ESRP1, ALPI, IL27RA, MGAT4A, B2M, QPRT, ARSD, SVEP1, TIMP3, PRSS22, CDK14, RPS6KB1, SMIM5, PCDH10, MARCKS, COCH, ELP2, CD44, SCUBE2, RET, MFAP5, HS3ST3A1, COL1A1, PTPRM, C17orf58, SPINT2, BSPRY, MUC5B, LRRC10B, ENTPD2, HEATR6, IL18, DLL3, BDP1, PRSS56, MYO1D, SLFN11, CLU, SMARCD2, FSTL4, PARD6B, NRG2, HMCN1, BMP2, NR2F2, ZG16B, HLA-DRB1, NPY1R, CEACAM5, HR, BMP7, ATXN7L3B, APOD, MPPED2, SOX3, RNF223, TSPYL5, HNMT, TSPAN8, CARD10, RHOBTB3, CCDC57, AGR2, TFF3, FAM43A, UACA, LXN, BRINP3, MB, CYB561, SPTSSB, KIF26B, AMOT, HES6, RAET1G, MUC5AC, KCNMA1, RPL35, GLA, PCSK2, FAAH, DCN, CSTA, KRTCAP3, CHAC1, LLGL2, SNCG, GDF15, KCNK6, SYTL1, ALPL, CEND1, PPP1R15A, PDE1A, SMOC1, FIGNL1, RNF145, FRMD4A, DMKN, TM7SF2, RDX, BCL7A, KIAA0825, LDB1, FLRT3, IRX2, LIMCH1, MYH14, ADAM33, HOOK2, LCA5L, DKK1, GOLT1A, SLC3A2, RAB36, IRS1, N4BP3, SYT10, BCAS3, CDH3, TMEM125, PRSS23, SLC22A17, CRISPLD2, GREB1, OXCT1, SYNM, ASS1, CITED4, HID1, TESC, FTH1, CTTNBP2, NEU4, CTSH, SYTL2, COL5A1, RAB25, BCAS1, LGALS1, MTHFD2, KCNJ3, CYFIP2, FTL, SULT2B1, IFI27L2, CA2, PSMD6, EPN3, CSRP2, DDIT4, LIN7A, FOSB, BCAT1, ST8SIA4, GATA3, CLDN3, HS6ST3, ANXA9, MYLK, FSD1, MT-CO2, RAC3, EMP3, CALD1, SACK1F, CEACAM6, CD82, TFPI, KANK4, ADRB1, CTHRC1, RGCC, TFAP2C, FGF13, PCP4, NCOA3, CD55, ZMYND8, AREG, ERBB3, TPM2, STC2, SRRM3, RAPGEFL1, SLC24A3, CERS4, ELOVL2, SMIM22, SPDEF, GPER1, GPC4, ID3, LUZP2, AGR3, CEP15, SLC7A5, IGFBP5, GAPDH, CCDC170, COX6C, MAL2, CREG2, FLNA, SHH, ZNF516, PRR15L, OAS1, NAALADL2, DNER, ADAMTS19, ANXA2, BRSK2, KRT19, FOS, RAB20, HSPA5, FBP1, PCK2, MYOCD, BRINP2, NPTX1, CBFA2T3, VIM, PDE10A, RASGEF1B, RAB15, PCSK1N, BEND7, DEGS2, GALNT2, TSPAN13, SSTR2, OSR2, C19orf81, NECAB1, POF1B, IFT27, NCS1, KIF5C, TFPI2, TM4SF1, EVL, P4HA3, CRABP2, SOCS2, VAV3, RAMP1, STC1, ADRA2C, LYPD3, DST, SYTL5, TBX2, KIAA0040, SLC25A24, TSPAN3, GSTP1, KCTD12, SLC12A7, CALML5, PTN, SPINK7, SULF2, GYG2, ONECUT2, KHDRBS3, IFT38, SLC29A2, GFRA1, ASCL2, FOXF1, IGF2BP1, DTNA, RTN4RL1, ARNT2, ENTPD8, ACTC1, FZD10

Column: 41467_2024_55340_MOESM9_ESM.xlsx-Supp_1e-gene
Genes (1331): RBM3, SP8, HSPB1, S100A6, RPL7L1, CENPE, ARPC5L, RPL26L1, SURF4, OGN, DPM2, ENAH, HSP90AA1, SYNCRIP, UBL5, CLTC, ARLN, NFE2L1, RPS19BP1, PFN1, TLN1, SNRPD1, EIF5, FERMT2, NUDC, HMGN2, KNOP1, MT-ND6, RPS15A, CBX6, SLCO2B1, HMGN1, DYNC1I2, NAP1L1, ZNF106, CACYBP, ZNF114, TTC1, CCT5, DCTPP1, DST, ZC3H15, TSPAN3, G3BP1, SDHB, MLEC, HADHA, ALDH1A2, TMSB10, LSM7, MAPKAP1, SEC62, METAP2, DAP, TIMM17A, RTN4, MDH2, ABCF1, WASF2, CLINT1, RAB31, RAD23B, UBB, NENF, RPS2, CBR1, RPN2, TMEM45B, PPDPF, RPN1, USP8, PSMB4, CD22, MT-ND2, PTMA, NHP2, AKR1C2, GALNT16, UBXN1, RFC1, CLIC1, DYNLRB1, WSCD1, COX4I1, MYH3, FASN, ASPM, HNRNPH1, RPS10, ADRM1, DCTN3, ATP2A3, TRIM28, DYNLL1, PPP1CA, SF3B5, DAB2, RPL18, MRPS15, EIF3K, SOX4, RPL41, MRPS16, C19orf53, CCDC85B, TMSB4X, UBAP2L, PPA1, TMEM160, CCNB1, BBLN, CCT2, RPS12, NICOL1, RTF1, LUC7L3, HMGN3, ALX4, POLR2H, GNG11, MTHFD2, FSCN1, PFDN5, ARHGDIA, CALU, TALDO1, SNRPC, A2M, YWHAE, DRAP1, TCF4, TMEM205, STUB1, ADRA2C, PSME2, S100A13, RPL9, TNFRSF12A, GALNT2, SERPINH1, FAM50A, SLIRP, HSD17B10, POLR2F, FUBP1, GPX1, RALBP1, BRD9, PSMB6, SF1, ARPC4, RPL22, RPS19, MRPL27, BDP1, OST4, OCIAD2, PFDN4, MYL12B, CUTA, BCAP31, CANX, CD63, PPP3CA, ADAM33, MRPL33, MPC2, RSL24D1, UQCRB, TUBB4B, LSM3, HNRNPM, LAMTOR2, SUB1, COX14, NDUFS3, EIF3H, DDX3X, LMAN1, RPL7A, GDI2, GOLGB1, RNPS1, GNAS, B3GNT3, AKR1B1, TES, PTBP1, XPO1, SNW1, SSB, PRDX4, ANXA2, SDF4, TMED10, PDHA1, TOMM22, GNAI2, DDIT4, HNRNPDL, CCT7, CCDC34, MCM4, MRTO4, CPS1, EBI3, ATP6V0E1, GNG4, HSPE1, SMC4, ACP1, LARP1, ATP6V1F, NDUFB6, SSR3, PRDX3, DDX46, C1QBP, EPB41L2, CNN2, TAX1BP1, TRIM44, HNRNPU, MRPS21, SMC3, DUT, SCD, CORO2B, CAST, EIF2S2, PIN1, RBX1, VCL, TNPO1, SPINK6, ERP29, SLC25A5, CNN3, ATP6V1G1, PTGES2, LRRFIP1, ZRANB2, NDUFB4, RHOC, CHCHD2, TMCO1, MZT2B, NDUFA2, DNAJC8, AKT3, EPB41, GSN, ECH1, BUB3, SRP72, VCAN, NUTF2, HDGF, PAFAH1B1, CALM3, PSMB1, PSMA5, MYH9, PPFIA4, METTL5, CLNS1A, CD320, PSMD4, UBA52, STAG2, RPL36A, GSPT1, CXCL12, SNRPF, TM4SF19, TPR, RPS15, PDIA6, FIS1, CFL1, RPS27, CSRP1, PLA2G4C, MRPL21, YWHAG, ATF4, GNL3, ACTR2, SRPK1, CCT4, NDUFB10, LY6K, NDUFB7, GOLGA2, KHDRBS1, CALR, BANF1, ECHS1, EIF3B, RTN3, POLD2, CDKN2A, UBE2V2, FKBP4, NDUFC2, GSTO1, EIF2S3, ACER2, VCP, PLEC, DNPH1, TMOD3, EBP, SRSF11, CNIH4, ALPI, PSMA3, FN1, CBX5, LSM4, CHMP2A, SAP18, GALNT1, HSPA8, RPL29, LAPTM4B, MKI67, NACA, SLC16A3, RBBP4, TRA2B, RAB2A, RPL19, GADD45GIP1, AHNAK, TIMM13, ARPC2, EIF3M, RPL24, TFAM, RPL36, KRT17, COL4A2, RRM1, LCP1, AP2S1, RPL27A, KRT8, MORF4L2, MYOM1, GNB1, CTTN, ST18, TRMT112, WNK1, THOC7, SGIP1, NFIC, RNF213, RPL28, KIF5B, TOMM7, MRPL18, CLSPN, CLTB, YBX1, SEC11A, LAGE3, RPS27A, HLA-DRA, PHB1, SUPT16H, CAPN2, PRRC2B, MTPN, MRPL32, PDXK, NUDT5, TMEM106C, SRRM1, BZW2, MRPL34, ALYREF, EMP3, TUBB, CSDE1, SERF2, SRM, MORF4L1, RPL26, CTSC, IGFBP7, PCBP1, MYBL2, NTN1, POLR2G, LDHB, APP, KRT10, HSPH1, PSME1, TSC22D1, RABEP1, ENSA, STOML2, VDAC1, CDK4, PAPOLA, TMPO, GLG1, RBBP7, SLC38A1, SSR2, MRPS34, HMGB1, TCEAL4, UQCR10, SEC11C, NOP58, PSIP1, KCNJ11, NDUFS7, SSR4, MT1E, CTNNA1, FKBP1A, RDX, MIF, DYNC1H1, SH3BGRL3, MTCH2, SPTBN1, GGCT, TOP2A, RNF145, PSMA7, POLR2L, DDX27, FOXN1, CISD1, REEP5, ADD2, CHLSN, MZT2A, PSMB7, ANP32B, CWC15, CKB, DPYSL5, EIF3G, RPS8, CSTB, PXDN, XRCC5, TUBA1B, EIF5B, CD55, PCDHB2, TCOF1, RNF7, PLP2, NDUFA12, ACTB, MT-ND1, LMNA, PRKDC, PCNA, BOLA3, CCNI, ATP1B1, MRPS23, ATP6V0B, TPM1, RUVBL2, TIMP1, CALM2, ACOT13, HES1, ARSD, WFDC3, NOP56, ACTA2, PDAP1, WDR43, IMMT, NOP16, CDK5RAP2, HINT1, UQCRC2, WDR1, S100A16, PRP4K, CYCS, MRPS7, TMEM50A, POLR2K, C11orf58, SRSF7, PGK1, BAZ1B, RAPGEF5, SRSF5, DNMT1, THRAP3, PIN4, MSN, SF3B2, EIF3D, RPLP2, CCNA2, RPS11, CNOT1, NAA38, HNRNPK, ARL3, NDUFA1, KDELR1, MCM7, APLP2, CBX3, RPS5, AMOT, DPY30, MRPL47, SAR1A, DBI, PNRC1, LY6E, FDPS, RPL7, NDUFB11, PPIA, TOMM40, TOP1, CKAP5, MRPL24, RPS16, ABCG1, RPS25, RPL8, SMARCA4, SNF8, RPS21, ANTXR2, U2SURP, PTP4A2, AP2M1, HNRNPA0, FKBP3, COX7A2, GTF3C6, RPL3, DDX17, DHX9, ARL6IP1, SRSF10, VPS35, LBR, YWHAQ, CNBP, NOLC1, SNRPD3, ZMAT2, CD46, ACSL5, HDAC2, ITGB1BP1, MCTS1, EBNA1BP2, IFITM2, PSMD12, ZNF385B, RPS28, RAD23A, HMGA1, CCDC124, NME1, HNRNPR, CCT8, CELF1, PDIA3, CENPW, CEBPZ, NOSIP, CARHSP1, GAL, RPS26, ASPH, ATXN10, DEK, GOLGA4, GANAB, SLC7A5, GPI, SNX3, PTTG1IP, RNF181, ADAP2, EIF4E2, COMT, ADORA1, MGST3, EMC4, RPL39, COA6, SRI, STMN1, FTL, RBM39, LRPPRC, KDM1A, RPL31, EIF4G1, FBL, CALM1, MRFAP1, HNRNPA3, ERGIC3, LHX1, TPGS2, CRTAP, HSPA4, WNT4, KTN1, DYNLT1, PEBP1, GTF2I, S100A4, SF3B1, PNISR, FADS2, PDCD5, PSMB5, GSTP1, TMED2, HIF1A, HNRNPF, RPS14, SLC25A3, IRS4, NAP1L4, GOLIM4, HNRNPD, BCCIP, DDX18, HLA-B, SMO, ACTC1, SZRD1, MT-CYB, SUMO2, SIGMAR1, YME1L1, COA3, RPS20, TXNL4A, COX8A, PNN, TCF25, RPL13A, CIB1, MRPL3, RPL4, TMEM97, SMC1A, PRELID1, NCOR1, ST13, MTDH, NSUN2, SAE1, RPL10, CAPRIN1, SRA1, EIF4EBP1, MT-CO3, YBX2, ID1, MRPL52, SPATS2L, EIF4B, PPIB, IGFBPL1, HSPA5, AHCY, CYC1, CD151, POLR1D, YBX3, GUK1, ARNT2, BTF3, ZC3H13, HMGB2, RPL5, PALM3, CCT6A, DGUOK, PRRC2C, RABL6, PCSK2, RPL10A, ADAMTSL1, ACTG1, FAM162A, CTNNAL1, RPL13, RALY, NONO, ITGB1, YWHAZ, MT-ATP6, NUCKS1, RAB8A, PABPC1, APEX1, CMC1, VPS29, RPL32, UBE2I, LDHA, CLPTM1L, NDUFS8, UXT, INHA, MRPL40, LGALS3BP, PFDN2, COX7B, PSMB2, NUCLEOLIN, MARCKS, FDFT1, ATP1A1, EEF1B2, SERBP1, G6PD, TAF15, KIF1A, HNRNPAB, APRT, COX17, PSAP, TSPO, P4HB, ENY2, IARS2, COA4, HIGD2A, TOMM20, ADAM23, DDX24, PSMD8, S100A11, NDUFA6, NEDD8, NDUFAF3, IRAK1, SMC2, TMEM14C, ZNHIT1, NDUFB9, SEC61A1, SNRNP25, CD44, ODC1, UBA1, SPTAN1, UFC1, MT-CO2, ACLY, TPT1, CDC123, CKS1B, RPL27, ETS2, RPL23A, CAPZB, ZCRB1, LGALS3, ALOX12B, AFG3L2, CSE1L, RAD21, CAPZA1, COX7C, RBM25, SET, ETF1, ST8SIA4, GART, UQCC2, PAICS, VIM, COMMD4, NDUFB2, ID3, MRPS18C, RHOBTB3, GSTM3, MT-ND3, SSNA1, SATB1, RHOA, EIF3A, PHF19, GPATCH4, MT-ATP8, CISD3, PARP1, PTGES3, GTF3A, RABAC1, SF3A3, SBSPON, TUFM, YWHAB, COPE, PSMD1, MYL12A, ROMO1, RPL36AL, DCXR, THNSL2, SOD1, GPX4, AURKA, RWDD1, PSMA4, NDUFAB1, MRPL13, VAPA, CYB5R3, POMP, NAA10, MAP1B, SEC61G, MTCH1, RPS6, LAMTOR4, ANAPC16, PSMD14, ACTN1, COL3A1, DAD1, RER1, CMC2, NTMT1, PHGDH, TPM3, DBX2, UQCRQ, PUF60, SNRNP200, AMD1, ADAM9, DNAJC7, MYL6, RPL21, RPS18, SLC38A2, EMP2, NDUFA3, GPC4, ARGLU1, SCEL, RPS4X, POLR2I, PPP1R14B, ARPP19, OLFM1, MYO10, FUS, C9orf78, NSA2, PLS3, DKC1, C12orf57, LCN15, HMGB3, CCDC25, SEZ6, ANXA1, UBE2C, ACTR3, BAG1, TMED9, KRT7, PRPF8, MT-ND4L, TXN, SCAF11, EHF, BTBD3, GNB2, RPL38, UQCRH, MAPT, PRDX1, FAU, DAZAP1, B2M, TFDP1, HELLS, RPL23, IL17RD, MRPL11, S100A10, NDUFS4, AIMP1, ANAPC11, SRRM2, TRAP1, SIVA1, NIPBL, PSMB3, REXO2, TGFBI, PRPF6, ERH, RPL30, SUMF2, EIF4G2, RRBP1, NME4, TPRKB, ROCK2, ADAMTS4, IFT25, PCM1, MRPL12, CCND1, IK, DSTN, HNRNPC, TMEM147, WBP11, RPS3A, SNRPB, SQLE, COPS2, KRT18, SNRPE, SCN8A, EWSR1, SFPQ, HNRNPH3, MRPL42, MRPL51, ITM2B, DDX1, HCFC1R1, CLPP, IPO7, PLIN5, ARF4, LITAF, COPS6, PERP, KPNA2, SNRPB2, NDUFA8, GRHPR, ABCB1, JUN, ILF2, OAZ1, NPM1, EIF5A, RBM8A, HNRNPUL1, CHCHD1, TRAM1, PTN, BUD31, PRMT1, HDLBP, MANF, SSRP1, MRPS25, AURKAIP1, TBCA, NQO1, VMP1, MLF2, B4GALT1, CDC20, FLNA, EIF3E, OXCT1, TK1, BASP1, KDELR2, TAGLN2, HNRNPA2B1, GHITM, IFITM3, MRPS5, HLA-A, AR, MT-CO1, HSP90B1, IPO5, YIF1A, HP1BP3, CKAP2, DTYMK, RPS23, KLHDC7B, UBE2D3, MYL6B, RASGEF1B, TCP1, COX6B1, COMMD6, ALPL, LMAN2, NXF3, TKT, HNRNPL, MRPL14, TIMM8B, LAMTOR5, JTB, PSMC3, SLTM, ATRX, SRSF3, PDIA4, TYRP1, SQSTM1, CAMTA1, CDKN3, SEC61B, CAP1, CDC37, SNRPG, EIF1, RPS9, RPL14, MSH6, RSL1D1, DHCR24, NDUFAF2, LIMCH1, COPZ1, CYBA, RAC1, MRPL36, MDH1, RPS13, LTAP1, UBE2D2, ENO1, FTH1, SERP1, POLR2J, BST2, BEST1, USP1, RAB11A, PRDX6, DHX30, MRPL22, PCDH9, KPNB1, COXFA4, EIF3I, ACIN1, MRPL41, MYC, G3BP2, APOL1, PAIP2, PTPN11, FADS1, TMEM9, UBE2K, ACSL3, AP2B1, POLR3K, NDUFB1, DNAJA1, MT2A, COX6B2, UQCRC1, PPM1G, EEF2, BRK1, PCMT1, TIMCC, RPL34, MAFA, MRPL17, CRIP2, MCFD2, ANK1, PGRMC2, RPL6, AKR1C3, TXN2, CAPNS1, EDF1, RNASEH2C, ANKRD11, PA2G4, RBMX, TPX2, GTF2A2, SNRPD2, LRRC59, SKA2, JAK1, PSMD2, C8orf33, NMT1, UQCR11, NDUFA11, RPS27L, PRSS23, NDUFS5, TTC3, RPS24, RPL35A, DNAJC21, RPL18A, MAZ, MED10, SMARCC1, COX20, HMG20B, USP22, CALD1, SRP9, ZFR, ACTL8, TMA7, EOMES, HSBP1, NOP10, SLC3A2, NUDT1, TUBA1C, YY1, SPCS1, PSMD7, ASS1, NUFIP2, SPDL1, PTTG1, BRIX1, TAF9, MAP4, SSBP1, PEG10, ARF3, RPS29, SRP14, IMPDH2, ISG15, CLTA, RPL37A, ATAD2, MT-ND5, XRCC6, PTMS, TMEM59, TXNRD1, CTNNB1, NFE2L2, RPL35, CKS2, STIP1, TXNDC17, MALSU1, PGD, TMEM258, MTHFD1, COX5A, EEF1A1, ETFA, INHBB, NASP, TUBB6, TFRC, ARPC3, NDUFC1, NDUFB3, SEC13, EXOSC4, BSG, RPL37, ETFB, SGK1, MEA1, PCP4, GLO1, COXFA4L2, HSPD1, PCBP2, SKP1, TMEM255B, TAF1D, RAN, RBM17, ATRAID, PKM, PNKD, RPLP0, SYAP1, ANP32E, GAPDH, ARF1, MT-ND4, COX6C, POLE3, UBC, RPL11, CLU, RPSA, CENPF, RPS7, C20orf96, TIMM17B, EZR, AGR2, OSTC, ATOX1, CBX1, TUBA4A, RANBP1, DDX5, PARK7, RPL15, NOL7, RAB7A, COL5A1, RPL12, MRPL28, PRDX2, UBE2T, BZW1, SON, SNRNP70, CNPY2, CD59, HSP90AB1, SKIC3, UBXN4, MRPS12, CCT3, EGR1, TCF7L1, STRAP, SRSF9, PABPC4, RPL22L1, TMBIM6, AK2, SMDT1, SMARCA5, ANP32A, TPM4, LSM5, PHPT1, CD33, PSMC5, PPP1CB, PSAT1, TYMS, RRM2, MCM3, ILF3, ACSS1, UROD, PGP, TPM2, NDUFS6, FXR1, BIRC5, CDC42, ARL6IP5, ARPC5, ANXA5, POLR2E, RPS3, DDB1, SCAND1, PITX1, DDX21, MGST1, EIF6, HNRNPA1, SPCS3, HSPA9, ACTN4, COX5B, PRPF40A, EMC6, COPA, TM9SF3, EIF3J, RPLP1, LMTK1, EID1, PFDN1, BRD8, PRDX5, TIMM44, NDUFS1, COX6A1, ECI1, EIF2AK1, ALDOC, IQGAP1, CDV3, MRPL20, NDUFB8, SRSF2, KIF22, TMEM167A, PHB2, CAV1, CHD3, TPI1, COMP, RPA3, LGALS1, HEYL, EEF1D, VKORC1
